Paper: PMC10242382
Gene lists read by software from the paper's tables and supplementary files (Rummagene). Names were converted to human gene symbols, whatever the organism studied; row order is not kept.

Column: RA-013-D3RA00773A-s001.pdf-4-Atom_1
Genes (5): C6 PLAC8 C9 C2 BBS9

Column: RA-013-D3RA00773A-s001.pdf-4-Atom_2
Genes (5): SUPT20H C2 C6 PLAC8 C3

Column: RA-013-D3RA00773A-s001.pdf-4-Atom_3
Genes (5): SUPT20H C5 C4A C12orf57 PLAC8

Column: RA-013-D3RA00773A-s001.pdf-6-Atom_1
Genes (5): PLAC8 C4A C7 C5 C2
